Paper: PMC6625128
Gene lists read by software from the paper's tables and supplementary files (Rummagene). Names were converted to human gene symbols, whatever the organism studied; row order is not kept.

Column: MGG3-7-e00746.nxml--Gene
Caption: Total RNA was isolated from GFP and GFP‐shMESI**1**  Primer sequences used in real‐time PCRMEIS1KRT4CDX2EGFTWIST1GAPDH
Genes (6): TWIST1, GAPDH, MEIS1, KRT4, CDX2, EGF
